Source: Rummagene, which extracts columns of genes from supplementary tables. Genes are given as human symbols even where the study used another organism, and not in the table's order.

Genes (10): ACOT4, ANKRD36, ERICH6B, LRRC37A, MUC12, NCF4, POTED, RPGR, SH3KBP1, TAS2R43
Column: STM-17-2-06.nxml-T_a_b_l_e_4-Gene

Paper: PMC12096358
